Paper: PMC3227393
Gene lists read by software from the paper's tables and supplementary files (Rummagene). Names were converted to human gene symbols, whatever the organism studied; row order is not kept.

Column: v1.xml-Table_1-MMP_TIMP
Genes (8): MMP14, MMP2, MMP3, MMP8, MMP9, TIMP1, TIMP3, TIMP4
